Paper: PMC5310284 (part 2 of 2)
Source: Rummagene, which extracts columns of genes from supplementary tables. Genes are given as human symbols even where the study used another organism, and not in the table's order.

Column: 12864_2016_3253_MOESM2_ESM.xls-supp_file1_DE_gene-Unnamed_10
Genes (1710): A4GALT AACS AARS2 ABAT ABCA2 ABCA7 ABCB6 ABCB8 ABCC6 ABCC8 ABCD4 ABCF3 ABCG4 ABLIM1 ABTB2 ACACA ACACB ACAD8 ACAP3 ACE ACER2 ACIN1 ACP4 ACTA1 ACTN2 ACVR2B ACYP2 ADAMTS13 ADAMTS15 ADAMTS7 ADARB1 ADAT1 ADAT3 ADCK5 ADCY9 ADGRA2 ADGRB3 ADGRV1 ADSS1 AEN AFF1 AFF3 AFG1L AFG2A AFG2B AGAP4 AGAP5 AGAP9 AGO1 AGO2 AGO3 AGRN AHDC1 AHNAK AHNAK2 AIFM2 AJM1 AKAP13 AKAP3 AKT2 ALG10 ALMS1 ALS2CL ALX3 AMBRA1 AMH AMIGO1 AMIGO3 ANAPC2 ANK1 ANKFY1 ANKLE1 ANKMY1 ANKRD1 ANKRD13D ANKRD16 ANKRD24 ANKRD34A ANKRD61 ANKS3 ANTKMT AOC2 APBB3 APC2 APLF APOC1 APOM APPL1 AQP3 AQR ARAP1 ARC ARHGAP23 ARHGAP26 ARHGAP27 ARHGAP30 ARHGAP33 ARHGAP45 ARHGEF1 ARHGEF11 ARHGEF17 ARHGEF25 ARHGEF3 ARHGEF37 ARHGEF9 ARID1A ARID1B ARID3A ARID3B ARL17A ARL17B ARMC6 ARMH3 ARMH4 ARPC3 ARVCF ASB16 ASCC2 ASH1L ASIC3 ASIC4 ASL ASPDH ASPHD1 ASPSCR1 ASXL2 ATAD3B ATF7 ATF7IP ATG2A ATN1 ATOSA ATOSB ATP11A ATP13A1 ATP2A1 ATP2A3 ATP6V0D2 ATP6V1A ATP8B2 ATP9B ATRIP ATRN ATXN7L1 BAG1 BAHCC1 BAIAP2L2 BANP BATF2 BBIP1 BBOF1 BCAM BCHE BCL6 BCL9 BCL9L BCORL1 BCR BEX1 BEX4 BICRA BIRC6 BLOC1S1 BLTP1 BLTP2 BMP4 BOC BORCS5 BORCS6 BRD3 BRD4 BRPF1 BRSK2 BSN BTAF1 BTG2 BTN2A2 BTN3A1 BTN3A3 BZW1 C11orf65 C11orf71 C11orf96 C15orf62 C16orf86 C17orf107 C17orf67 C19orf44 C1QTNF12 C1R C1S C2CD2L C2CD3 C3orf18 C4A C6orf89 CA11 CA14 CA2 CABIN1 CACNA1H CACNA2D2 CACNB3 CAD CALCB CALML6 CAMK2B CAMK2G CAMKV CAMSAP3 CAPN10 CARD10 CARD14 CARD19 CARMIL2 CARMIL3 CARS1 CASKIN2 CASP10 CBL CBX7 CC2D1A CCDC121 CCDC134 CCDC157 CCDC160 CCDC180 CCDC183 CCDC40 CCDC57 CCDC69 CCDC74B CCDC8 CCDC80 CCDC88B CCDC88C CCDC93 CCHCR1 CCNJL CCNT1 CCT6B CD37 CD8A CDA CDAN1 CDC42BPB CDC42BPG CDC45 CDH3 CDHR5 CDK5RAP2 CECR2 CEL CELSR2 CELSR3 CENPS-CORT CEP104 CEP164 CEP170B CEP250 CEP72 CFAP119 CFAP126 CFAP210 CFAP53 CFAP70 CFB CGB7 CGN CGNL1 CHAD CHCHD10 CHD2 CHD3 CHD6 CHD8 CHKB CHRD CHRM4 CHRNA4 CHTF18 CIC CIDEB CIT CLASP1 CLASRP CLCF1 CLCN2 CLCN6 CLDN22 CLDN4 CLDND2 CLIP2 CLK2 CLMP CLN8 CLOCK CLPB CLSTN3 CLVS1 CNNM4 CNOT12 CNOT3 CNTD1 CNTF CNTN1 CNTNAP1 CNTNAP2 CNTNAP3 CNTROB COBL COG1 COG4 COL11A2 COL13A1 COL18A1 COL1A1 COL25A1 COL27A1 COL5A1 COL5A2 COL7A1 COX6B1 COX7A1 COXFA4L2 CPLANE2 CPNE7 CPSF1 CPT1B CRACD CRACR2B CRIP2 CROCC CRTC3 CSF1 CSNK1D CSNK1G1 CTSK CTU2 CUL7 CUL9 CXXC1 CXXC4 CYB5R5 CYP1A1 CYP1B1 CYP39A1 CYP4V2 D2HGDH DAAM2 DACT3 DAGLA DAPK3 DBF4B DBP DCST2 DCUN1D3 DDB2 DDI2 DDR1 DDR2 DDTL DDX51 DECR2 DEK DENND1C DENND2B DENND6B DEPDC5 DGKZ DGLUCY DHDH DHX37 DHX38 DHX8 DIP2A DIP2B DIP2C DIS3L2 DISP2 DLG4 DNAAF19 DNAAF9 DNAH1 DNAI3 DNAI4 DNAJB2 DNAJC13 DNAJC25-GNG10 DNAJC3 DNM2 DNMT3A DOCK4 DOCK6 DOP1B DPF1 DPP7 DPY30 DRC2 DRC3 DUSP18 DUSP5 DYNC1H1 DYNC2I1 E2F7 EAF2 ECM1 EDA2R EDIL3 EDRF1 EEF2K EEIG1 EEPD1 EFNA1 EFNA4 EHD2 EHMT1 EHMT2 EIF1AX EIF3C EIF4G1 ELFN2 ELL ELOVL7 EMC9 EML3 EMP3 ENO3 ENTPD5 EP300 EPG5 EPHA2 EPHA4 EPHB3 EPS8L1 EPS8L2 ERBB3 ERCC6 ERF ERN1 ERV3-1 ESS2 ETV4 ETV5 ETV6 EVC EVI5L EXOSC10 EYA3 EZH2 FADS3 FAM110A FAM13B FAM156A FAM184B FAM185A FAM186B FAM187A FAM50B FAM53C FAM86B1 FAM86B2 FAM90A1 FANCD2OS FARP2 FAT1 FAT3 FAXDC2 FBF1 FBN1 FBN2 FBXL18 FBXL2 FBXO24 FBXO36 FBXO4 FBXO41 FBXO6 FBXW8 FBXW9 FCSK FDXR FGFR3 FGGY FHIP1B FHIP2B FHOD1 FICD FIGN FILIP1L FIMP1 FIRRM FITM2 FKBP11 FKBP15 FLCN FLNB FMNL1 FMNL3 FNDC1 FNDC8 FOS FOXE1 FOXL1 FRAT1 FUT4 FYCO1 FZD1 GAB2 GABRD GADD45B GAK GAL3ST2 GAMT GARNL3 GAS2L3 GAS7 GATA2 GATC GBF1 GBX1 GCN1 GCNT1 GDF11 GDF7 GDPD3 GDPD5 GDPGP1 GFER GFUS GGN GGT1 GIGYF1 GIGYF2 GIPR GJB2 GJC2 GJD3 GLI1 GLIS1 GLS2 GLTPD2 GLYCTK GMIP GMPPB GMPR GNAO1 GNG10 GNG11 GNG13 GNG3 GNG5B GOLGA2 GOLGA3 GOLGA6L10 GOLGA6L4 GOLGA7B GON4L GOSR2 GP1BA GPATCH1 GPATCH8 GPC6 GPLD1 GPN2 GPR108 GPR135 GPR162 GPR19 GPR27 GPR62 GPR63 GPRIN3 GRAMD1B GREB1L GRIK5 GRIN2C GRK3 GSC GSDMB GSE1 GTF2A2 GTF2H4 GXYLT2 H1-2 H1-4 H2AC11 H2AC17 H2AC18 H2AC19 H2AC8 H2BC11 H2BC13 H2BC17 H2BC26 H3C12 H3C14 H3C6 H4C15 H4C3 H4C5 H4C8 HAP1 HDAC10 HDAC4 HDAC5 HDAC6 HDAC7 HECTD4 HELB HELQ HELZ HEMK1 HERC1 HERC2 HEXIM2 HEYL HHEX HID1 HIP1 HIP1R HIVEP3 HLA-DMB HMG20B HNF4G HOMER3 HOOK2 HOXA6 HOXB13 HOXB3 HOXD11 HOXD3 HOXD4 HPCAL4 HPRT1 HPS4 HPX HROB HS1BP3 HSD17B7 HSF2BP HSF4 HSPA12A HSPA8 HSPB8 HSPG2 HTR6 HTT HUWE1 HYCC2 IBA57 ICAM5 ID1 ID3 IER2 IER5L IFFO1 IFI6 IFIT1 IFIT3 IFNGR2 IFT122 IFT172 IFT27 IFT70A IGDCC4 IGF2R IGFBP5 IGFBP7 IL17D IL17RA IL17RB IL4I1 ILKAP INAVA INCENP INHBA INKA1 INKA2 INO80 INPP5J INPP5K INTS11 INTS3 INTU INVS IPO13 IQCE IQSEC2 IRAK1BP1 IRF7 IRF9 IRS1 IRS4 IRX6 ITFG2 ITGA2 ITGA2B ITGA3 ITGA7 ITPR1 JADE2 JAK3 JARID2 JCAD JMJD7 JMJD7-PLA2G4B JUP KANK3 KANSL1 KATNAL2 KATNIP KAZN KCNA7 KCNC4 KCND1 KCNH3 KCNJ12 KCNJ13 KCNN1 KCNN4 KCNQ2 KCNQ4 KCTD1 KCTD19 KCTD21 KDM2A KDM6B KHDRBS3 KHK KIAA0513 KIAA1328 KIAA1958 KIF13B KIF17 KIF18B KIF1B KIF21B KIF24 KIF25 KIF5A KLC4 KLHDC10 KLHDC7B KLHL17 KLHL18 KLHL25 KLK4 KMT2A KMT2C KMT2E KMT5C KNDC1 KRABD2 KRT222 KRTAP5-1 KRTAP5-2 KRTAP5-4 KSR1 L3HYPDH L3MBTL1 LACC1 LAMA3 LAMA4 LAMA5 LCN15 LCOR LDLR LEFTY1 LETM2 LGR5 LGR6 LHX4 LIAT1 LIF LIG1 LIN37 LIN7A LINGO3 LLGL2 LMNA LMOD1 LOXL1 LPXN LRCH1 LRCH4 LRP1 LRP4 LRRC20 LRRC37A LRRC37A2 LRRC37A3 LRRC37B LRRC39 LRRC45 LRRC46 LRRC8E LRSAM1 LRWD1 LSMEM1 LTB LTB4R2 LTBP2 LTK LURAP1 LZTS2 MAB21L1 MACF1 MADCAM1 MAGED4B MAGI1 MAML2 MAN1B1 MAN2A2 MAN2B2 MAP1A MAP1LC3C MAP2K6 MAP3K1 MAP3K14 MAP3K4 MAP3K9 MAP4K4 MAPK8IP3 MAPKBP1 MAPT MARVELD3 MASP2 MAST1 MAST2 MAST3 MAST4 MAU2 MAVS MBD6 MCAM MCEE MCM3AP MCM5 MCM9 MDC1 MDGA1 MDN1 MED12 MED12L MEF2B MEGF6 MESP2 METTL22 MEX3A MGAT5B MGST1 MICAL1 MICAL3 MIGA2 MINDY4 MINK1 MLXIP MLXIPL MMP11 MMP23B MMP25 MMS19 MORC2 MROH1 MROH6 MROH8 MSI2 MSMP MST1 MSTO1 MSX2 MT1F MTA2 MTF1 MTMR3 MTOR MTSS2 MTX3 MUC1 MUTYH MVK MXRA8 MYCBP2 MYH14 MYH3 MYO10 MYO18A MYO9B MYT1 N4BP3 NACAD NADSYN1 NAGK NAGS NAIF1 NANOS1 NANOS3 NAP1L1 NAPRT NAPSA NAV1 NAV2 NBEAL2 NBPF10 NBPF11 NBPF14 NBPF20 NBPF3 NBPF9 NCAPD2 NCAPD3 NCAPH2 NCOA3 NCOR1 NCOR2 NEK8 NELFCD NEU3 NEURL1 NEURL1B NEURL4 NF2 NFASC NFKBID NFKBIZ NFRKB NHLH1 NICN1 NISCH NKD1 NKD2 NKPD1 NKTR NKX2-2 NKX2-3 NKX6-2 NLE1 NLGN3 NME9 NMNAT3 NOC4L NODAL NOG NOL4L NOP9 NOS1AP NOS2 NOSTRIN NOTCH1 NOTCH2 NOTUM NPHP4 NR1D1 NR6A1 NRDC NRIP2 NSD3 NSMF NTF4 NUAK1 NUAK2 NUDT16L1 NUDT18 NUDT4 NUDT8 NUMA1 NUP214 NUS1 NUTM2F NYAP1 OBSCN OGDHL OGFOD2 OMG OR13J1 OR2H2 ORC1 OSBP2 OSBPL5 OSGEP OSGIN1 OSTN OTUB2 OVGP1 OVOL2 OXCT2 P2RX1 P2RX2 P2RX4 P2RY1 PADI2 PAN2 PARD6A PASK PAXIP1 PBX4 PCDH18 PCDH7 PCDH9 PCGF1 PCNX2 PCNX3 PCSK4 PCSK7 PCYT2 PDE4A PDE9A PDIA2 PDLIM4 PDLIM7 PDP2 PDPR PDX1 PER1 PER2 PFKFB4 PGAM2 PGBD4 PGF PGPEP1 PHC3 PHF12 PHF21A PHF8 PHIP PHLDA3 PHLDB1 PHLDB3 PHRF1 PI4KA PIBF1 PIDD1 PIEZO1 PIGG PIK3C2B PIK3IP1 PILRB PIP4K2B PIP4P2 PIP5K1C PITPNM2 PKD1 PKD2L2 PLA2G4B PLA2G6 PLAAT1 PLCD1 PLCG2 PLEC PLEKHA7 PLEKHA8 PLEKHF1 PLEKHG1 PLEKHG2 PLEKHG3 PLEKHG5 PLEKHH3 PLEKHM1 PLEKHM3 PLIN4 PLK2 PLK3 PLLP PLS3 PLXDC2 PLXNA2 PLXNB1 PLXNB2 PLXND1 PML PNKP PNPLA3 PODXL POFUT2 POLE POLG2 POLH POLM POLR1A POLR3C POMZP3 POTEF POTEJ POU2F1 PPARGC1B PPFIA3 PPFIA4 PPIP5K1 PPM1D PPP1R10 PPP1R12B PPP1R13B PPP1R16B PPP1R18 PPP1R1A PPP1R37 PPP1R9A PPP2R3B PPP6R1 PPRC1 PRDM13 PRDM15 PREX1 PRG4 PRICKLE3 PRKAB1 PRKCA PRKD2 PRKRIP1 PRMT7 PRODH PRPF3 PRPF40B PRPF8 PRPH PRR11 PRR12 PRR13 PRR14L PRR15L PRR22 PRRC2A PRRC2B PRRX1 PRSS54 PRX PRXL2C PSIP1 PSMD3 PSPN PSRC1 PTCH1 PTGES PTK2B PTK6 PTPN14 PTPN21 PTPN23 PTPRCAP PTX3 PVRIG PYROXD2 R3HDM4 RAB36 RAB3B RAB40C RABGGTA RABL6 RAD51D RAD52 RAD54L2 RALGPS1 RAMP2 RANBP10 RAP1B RAP1GAP RAPGEF3 RASA3 RASSF1 RASSF4 RASSF9 RBCK1 RBFOX3 RBM10 RBM15 RBM33 RBM6 RBP5 RDH13 REC8 REEP6 REL RERE RERG RETSAT REV3L RFPL2 RGL1 RGL4 RGP1 RGPD5 RGPD8 RGS12 RHBDF1 RHBDF2 RIBC2 RIC1 RIC3 RICTOR RIGI RIN2 RIPOR1 RNASEH1 RNASEL RND1 RNF123 RNF150 RNF19B RNF213 RNF24 RNF31 RNF32 RNF40 RPL22L1 RPL23A RPL27A RPL38 RPL41 RPS6KA6 RPTOR RRAGB RRBP1 RSPH10B RSPH10B2 RSPH3 RTTN RUBCN RUNDC3A S100A10 S100P S1PR3 SAFB2 SALL4 SAP30L SAPCD2 SART1 SASH1 SAXO5 SBNO2 SBSN SCARB2 SCN3B SCN4B SCN8A SCUBE1 SDCBP SDK1 SDK2 SEC16A SECTM1 SEMA3B SEMA3C SEMA3F SEMA4A SEMA7A SETD1A SETD1B SF3A2 SFN SFPQ SFT2D2 SFXN3 SGPP2 SGSM1 SH2B1 SH2B2 SH2D3C SH3BP5L SH3PXD2B SH3RF3 SHANK1 SHB SHISA3 SHISA4 SHLD3 SHROOM3 SIDT2 SIGLEC11 SIK3 SIPA1L1 SIPA1L3 SIRT4 SKIL SKOR1 SLA2 SLC10A5 SLC12A4 SLC12A7 SLC13A4 SLC16A8 SLC17A7 SLC18A2 SLC19A1 SLC25A45 SLC26A6 SLC27A1 SLC27A5 SLC2A11 SLC31A2 SLC33A2 SLC35E2B SLC37A2 SLC38A6 SLC43A2 SLC45A4 SLC46A3 SLC49A3 SLC4A2 SLC4A3 SLC5A5 SLC6A16 SLC6A4 SLC6A6 SLC7A6 SLC7A8 SLC8B1 SLC9A8 SLC9A9 SLFN5 SLFNL1 SLIT1 SLITRK3 SLITRK5 SLX4 SLX4IP SMAD6 SMARCA4 SMARCAL1 SMARCD3 SMCR8 SMTN SMTNL2 SMURF1 SMYD4 SNAI3 SNAPC4 SNCG SNED1 SNPH SNRPA SNX29 SNX33 SNX8 SOCS7 SORCS1 SOX10 SOX13 SP6 SPAG5 SPATA24 SPATA9 SPC25 SPEG SPEN SPIB SPRN SPSB2 SPTAN1 SPTB SPTBN1 SPTBN4 SRCAP SRCIN1 SRD5A1 SRGAP3 SRRM2 SRRT SSC5D SSH1 SSH2 SSH3 SSTR2 STAC2 STAC3 STAG3 STARD9 STAT3 STIMATE STK10 STK11IP STK16 STK36 STOML1 STON1-GTF2A1L STOX2 STRIP1 STX17 STX1A STX1B STXBP2 SUFU SUGP2 SULF2 SUPT5H SUPT6H SURF2 SUSD6 SVIL SYNE3 SYNGAP1 SYNJ1 SYNM SYNPO SYPL2 SYT2 SYT7 SYTL1 SZT2 TACC2 TACC3 TADA2B TAF1L TAMM41 TANC1 TANC2 TAOK1 TAOK2 TAPBPL TAS2R31 TAS2R4 TATDN2 TBC1D16 TBC1D17 TBC1D2 TBC1D24 TBC1D5 TBC1D8 TBCD TBX20 TBX4 TBX6 TCAP TCF20 TCF25 TCHP TCTA TCTN2 TEAD4 TECPR2 TEF TENM1 TEP1 TEPSIN TERT TESC TET3 TFCP2L1 TFEB TGM1 THAP8 THRA THUMPD2 TIAM1 TIMM23B TIPE1 TLCD2 TLCD3B TLDC2 TLN1 TLN2 TMC6 TMED7 TMED8 TMEM130 TMEM131 TMEM145 TMEM14A TMEM150C TMEM151B TMEM229B TMEM266 TMEM31 TMEM37 TMEM63A TMIE TNK2 TNNC1 TNRC18 TNRC6B TNRC6C TNS2 TNS3 TNXB TOGARAM1 TOM1L2 TOMM20L TONSL TOP6BL TOR4A TP53BP1 TP53TG5 TPCN1 TPCN2 TPPP TRAF1 TRAF3IP2 TRAM1L1 TRAPPC12 TRAPPC6A TRERF1 TRIM17 TRIM26 TRIM3 TRIM32 TRIM34 TRIM35 TRIM44 TRIM45 TRIM46 TRIM52 TRIM56 TRIM6-TRIM34 TRIM62 TRIM66 TRIM68 TRIM73 TRIO TRIP12 TRMT61A TRPV4 TRRAP TSC1 TSC2 TSLIG3B TSLIG3C TSNAXIP1 TSPAN10 TSPAN11 TSPO2 TSPYL4 TSSK2 TSSK4 TTBK2 TTC7A TTLL4 TTLL5 TUBA1C TUBA3D TUBA8 TUBB1 TUBGCP4 TUBGCP6 TULP2 TUSC1 TUT7 TYK2 TYW5 UAP1L1 UBAP2L UBE3B UBLCP1 UBR4 UBR5 UCKL1 UFD1 UGGT1 UIMC1 UNC13A UNC5CL UNK USF3 USH1G USP24 USP3 USP35 USP36 USP39 USP4 USP49 USP54 UTP20 UTS2R VAMP1 VARS1 VARS2 VAV1 VILL VIPR1 VPREB3 VPS13B VPS13D VPS16 VPS26B VPS33B VWCE VWDE WASHC1 WASHC2C WDFY2 WDR19 WDR31 WDR90 WDR91 WHRN WIPF3 WNT2B WNT8B WRAP53 WSCD1 WWP2 XAB2 XRCC1 XRCC2 YJU2B YLPM1 YPEL3 ZBED8 ZBTB25 ZBTB37 ZBTB39 ZBTB4 ZBTB40 ZBTB41 ZBTB48 ZBTB49 ZBTB8B ZC2HC1C ZC3H18 ZCWPW1 ZDHHC11B ZDHHC20 ZDHHC23 ZFAND2A ZFAND2B ZFAT ZFHX2 ZFP2 ZFP41 ZFYVE26 ZHX3 ZKSCAN1 ZKSCAN3 ZKSCAN8 ZMAT1 ZMIZ2 ZMYND10 ZNF100 ZNF101 ZNF117 ZNF121 ZNF142 ZNF16 ZNF169 ZNF205 ZNF213 ZNF214 ZNF219 ZNF233 ZNF235 ZNF236 ZNF296 ZNF335 ZNF34 ZNF385A ZNF397 ZNF408 ZNF414 ZNF416 ZNF417 ZNF423 ZNF425 ZNF438 ZNF445 ZNF460 ZNF467 ZNF473 ZNF480 ZNF488 ZNF492 ZNF510 ZNF514 ZNF516 ZNF517 ZNF526 ZNF565 ZNF570 ZNF579 ZNF585A ZNF589 ZNF592 ZNF597 ZNF605 ZNF609 ZNF618 ZNF621 ZNF628 ZNF641 ZNF653 ZNF654 ZNF658 ZNF668 ZNF70 ZNF707 ZNF736 ZNF749 ZNF750 ZNF76 ZNF777 ZNF778 ZNF785 ZNF789 ZNF79 ZNF8 ZNF846 ZNF852 ZNF862 ZNFX1 ZNG1A ZNG1E ZNG1F ZP3 ZRSR2 ZSCAN20 ZSCAN23 ZSCAN31 ZSWIM4 ZSWIM8 ZSWIM9 ZZEF1
